Paper: PMC6276789 (part 2 of 2)
Gene lists read by software from the paper's tables and supplementary files (Rummagene). Names were converted to human gene symbols, whatever the organism studied; row order is not kept.

Column: NIHMS1510876-supplement-2.xlsx-Up_in_Cdh1_ko_v_other_Pik3Ca-Up_in_Cd1-_-_Pik3Ca_tumors_compared_to_Pik3Ca_tumors_with_intact_Cdh1
Caption: blocks on the right-hand side of Figure S3A, expanded in Figure S3B; see also **Table S1**
Genes (1812): TDRD7 PKNOX1 CD80 ERG B4GALT5 GHDC LIMS1 MOB1A TRIB2 PLSCR3 CYP20A1 UBA1 CSRP2 LTBP3 CD8B PDIA5 SELENOP DIO3 ARL1 CTDP1 RABGAP1L AP1B1 CANX PLA2G5 RGS13 LRRC25 COL8A2 PIP4K2C COG5 ATP2B3 FCGR2B PKD2 PPP4C DSEL MAPKAPK2 OAF BLOC1S4 TACSTD2 IGH ARSK SCML4 FXR2 HPSE CCN1 TYW2 RAD23A LPCAT2 FKBP9 PDIA4 SERF1A MBTPS1 SGPL1 TCTN3 ADAM12 NR4A2 SUSD3 CD63 IL12B ITGBL1 PTGIS GPATCH1 GPR50 HHAT BLOC1S5 NPAS2 BACH1 CD96 BIN3 SPATS2 ZBED3 ELK3 SYT8 NRROS CCL7 ZNF219 NCSTN EPHB6 CD79B LYSMD3 POMT2 KLHL6 BAP1 HLX CLINT1 SIRPA GULP1 CCPG1 NUPR1 TMEM204 DHX38 MLLT1 TTLL5 SNRPB MOXD1 EIF4G1 CPT1A CLEC5A EMP1 NUAK1 SULF1 TGFB3 PYGB XRN1 LRIG3 CYB561 MPEG1 MXRA7 MON1B PLCD1 PDE11A POFUT3 WNT9A PTPDC1 OVCH2 ARHGAP15 TOLLIP CSGALNACT1 GADD45B XPNPEP2 TTC16 CAST MRC1 MYO9B POC1B GIMAP1 KDELR3 RNF5 TCP11L2 LHX8 BLTP3A MEN1 MAP3K3 DRD1 LMCD1 SFRP4 CLEC12B RHBDF1 SLC39A14 ADAMTS2 RGS14 ITGB7 RAB5C CTSH TNFRSF13B DECR1 FAS NKG7 SYT17 TWIST1 PPP1R3C SDC2 RELB LAX1 ADPRH PTH2 EFNA5 FXYD6 RALGDS FMNL3 KLHL14 ERCC2 IRX3 CBFA2T3 ITGA11 COLEC12 SCPEP1 PLOD2 MEGF10 WDR44 GIT2 CTSA CD247 NFKB2 DBNL CCNH RHOBTB3 DPYSL2 SNX18 GDF10 GM2A CERS2 AMZ1 SDC3 PANX1 ACTR10 CCDC82 SLC23A2 SH3BP2 P3H1 FGL2 GSG1L SPSB1 PKIG PDCD1 CCR2 VGLL3 CARHSP1 IL6ST BMAL1 LFNG RBMS1 CSK BSCL2 MFAP3 PDCD11 ARHGAP27 CTSW CNPY3 TNFRSF1A TSPO SMPD1 SHOX2 CILP IL6R TIAM2 MGAT2 TXNDC5 RAB3IL1 SH3BGRL3 CD52 STX5 SNED1 BFAR LENG9 EDIL3 PALM LOXL1 ATP9A BCL2L1 P3H3 CTSB SASH3 RNH1 FOXQ1 SYT15 SCAMP2 IRF7 GDF9 SNX20 TSPAN11 ST14 OSBPL3 WDR1 EDEM2 EXT2 ACVR1 ARHGAP29 PSAP SLC6A2 CNPY2 SDK1 FNDC3B SMAD6 CFP RHOH SH3GLB1 ANO8 TLL1 MMRN1 ASAP3 WNT11 MAPKAP1 GPC1 MIS12 MAFF RAB3D ZDHHC15 YWHAH TAF5L FOXC1 PIGB EPN1 MAN2C1 ADAMTSL4 LAIR1 FKBP10 CDC42BPB CASP8 PDGFD RFTN1 SOCS1 ABI3BP PCDHGA7 ATP6AP2 NCLN CNNM3 DUSP2 S1PR4 ENC1 NTS AICDA VPS39 RBSN JAZF1 TMEM71 DDX41 ELAC1 ITM2B LAG3 IER3IP1 RAB40C EXT1 FKBP14 CYTH1 CTSC RASSF2 FUNDC1 RARG ANXA5 EPHB4 COL8A1 LEPROTL1 SEC61A1 MAGEH1 PLXNC1 SLU7 SFRP2 RAB4B ARL4D FKBP7 PDGFRB PLAT SH3RF3 C1QC PLAAT1 RRP1 GLTP COL5A1 TRIM47 SOCS5 TLR7 ARF5 GDF3 FBLN7 EBI3 CD48 ENPP2 MGP ANKRD40 ALDH18A1 NPTN LRRC17 PLS3 LRRK1 TEX261 APLP2 RNASE10 SPON1 RECQL5 GPR35 TMBIM1 MPPE1 CNTN2 ACBD3 SERPINF1 TNFSF14 LPXN RARA PTGER4 PAPSS2 LY6E RHOJ SKIC2 PKN1 SERPING1 STING1 DBNDD2 B3GNT8 DOK1 KCNAB1 USP27X TSHZ3 SACM1L EBP REG3G FCGRT IRF9 ASPN THOC5 ANKRD36 SPTLC1 NFATC1 HIC1 PCDHGA9 TRAFD1 CD248 MICAL1 CXCL13 BGN FGFR1 CPNE2 PTK2B CLCN7 TAF2 YBX3 SKI PDLIM2 STS COL6A2 SEMA7A NRBF2 TOMM34 FOXP3 GOLGA3 CCR7 SCN1B TCTN2 COL3A1 ENDOD1 CCL11 MSN HGSNAT THBS2 LRRC14 C3AR1 SNX2 ETS2 F2RL1 PIP4K2A THBS4 FCGR1A SLC35A5 BMP15 ERLIN2 SLC33A1 CALCOCO1 UVRAG MTMR14 CREB3L1 TRPC4AP POGLUT2 DAG1 QKI TASP1 PARP8 SLC27A4 DENND4A IBSP MSRB3 IL1B RAB23 CREB3L2 SERINC1 OASL BLTP3B PCTP KCTD20 CD2 ARHGAP45 LRP11 CEPT1 CITED4 LTBP2 SLC49A3 COL6A3 DLG5 SCAMP4 LETM1 CDC50A SSH2 MMP11 PIGZ ADAP2 CCDC91 FKTN SRRT WAS PCYT1B SLIT3 SIPA1 MFAP5 CCDC126 DOCK2 ITK POP4 BMP1 WWP2 PTH1R PDCD6IP CAMKK1 AEBP1 MEGF6 FZD2 CDK5R2 PHTF1 CYBA KLHL1 SCRG1 AXL CD3G ADAM15 GTPBP1 CD40 B3GNT3 EGFR VSX1 MAN1C1 EMC3 GOLT1B ANTXR1 SLC9A9 MMP25 CLIC4 NLRC4 GNB1 LY86 CTTN IFIT2 ADAM9 ARID5A ENOPH1 RUSC1 IL2RA ENPP1 TIMP1 CD37 SYT9 GNB2 KATNAL1 C1QL1 PPP3CC ETS1 SLC7A8 GANC PLOD3 HSPA2 TMEM43 TUG1 VDR EPYC PLA2G7 WIPF1 TLR8 ELN LAD1 MEPCE TRIM44 FOXD1 INPP5D MBD3 RNF8 RAB8A FCER1A KCTD10 MYLIP TCF4 ELOA CD5L CAPN1 GALNT10 LEMD2 TNFRSF17 EMP3 CFD SAMSN1 TAPBPL NRP1 UHMK1 MX1 RALB CXCL9 TPST2 KCNA6 SP2 TNFAIP1 ACAN FN1 RNF13 P2RX4 RHOG LAMB3 UNC13D CXCR3 HES7 IL16 COPZ2 NUP188 KLHDC8A GPR171 FLI1 S100A16 TRPM6 PPP4R1 TNFSF13B C2 TPRG1L HPS1 FAP ECE2 SLC30A4 P4HB TAP1 PLXDC2 KAT6A LAT2 ASAH1 EGLN1 SLAMF7 FSCN1 CHST12 RAPGEF1 MARVELD2 MOB3B FOXJ2 RIN3 TMED1 C1QTNF1 DHRS7 GNA14 AKT3 PRR13 PPP1R21 RPGRIP1L PCDHB14 RTP1 STRN4 GFRA2 CREB3 COL2A1 ATF6 LRRFIP1 CXXC1 PLXNB2 LYNX1 OAS3 GPAT4 SLA CCL1 PXDN PACS1 RHOC ANAPC2 COPA ROR1 TRAK2 RNF121 LGALS1 IL13RA1 RASA3 SP4 AOAH BAZ1B SMO LPAR1 ZMYND15 TRIM16 ITGB1 CHAD JCHAIN SORBS3 SERTAD4 SLC1A4 GZMK ZFYVE28 MYO1G NDRG3 CDK5RAP3 SEMA5A PROS1 EFTUD2 IGFALS SLC12A4 PPT2 LOXL3 PARP2 XPNPEP1 ADCY3 SEMA4C TXNDC12 PAX1 CIC ANGPT1 ATG9A ARSB ST7 MRM1 ARHGEF11 EPHB2 HHEX ALS2 SHC1 IRF1 NDEL1 PNKP TMEM106C KCNE4 HOXD3 SLC4A2 FKRP ACP2 RNF41 PIK3AP1 NUCB1 TNFSF4 CST7 LAMP2 MAN2A1 PRKCH SLC29A3 ABHD16A SLC26A7 RPN2 HEXA LATS2 LIMA1 VAV1 ECM2 RPUSD1 ITGB5 MANEA SH3GL1 ANKIB1 GNS GJA1 SAMD9L THBS3 TRAT1 HSF2 DOCK10 IP6K3 IGFBP5 PLEKHO2 PREP VPS8 PITPNB LGI4 RIPK1 FSTL1 FUT4 CAPN2 WDR41 STIM2 ADCYAP1R1 ZNF260 KLRD1 CYGB SWAP70 DCAKD HEXB ATP6AP1 LGALS8 PAM STK4 ITGB2 ELMO2 FUT7 CANT1 ZFP36L2 PLD3 CRTAC1 NPY2R SLC9A1 TNFSF12 FOXI2 COL14A1 COL6A1 RGS3 SLC30A7 GLIS1 P2RY12 RAB29 EBAG9 EFEMP2 IMPG2 NNMT NIPA1 OSBPL9 PML APOBR CD99 MEFV PRTG MAPK3 MS4A1 FFAR2 CYP26A1 VEGFD CEP120 SHISA5 IDUA TGFBI LRRC9 CASP9 TM4SF1 PTPRM GAL3ST4 H6PD SPNS2 GIMAP7 RAB2B CRTAP TLR2 RECK CLN8 C1QB SIAE EIF5A2 CD200R1 SELPLG EOMES ARSA LRPAP1 HGS DYNC1I2 NFIC GALNT4 PRKCD WNT5B MCFD2 AAMP SYDE1 STX4 IFIH1 FXYD5 STX11 COL5A3 PMAIP1 ADAMTS16 ESYT1 TICAM2 CCDC3 OGN CLEC9A REXO2 KDELR2 SLC41A1 RHOB PLD4 PTGFRN CD5 GCC1 DRC8 KLHL9 ERBB2 TBC1D12 GRIN2D YKT6 RASL11A WNT7B GRK5 PTTG1IP MESD SH2B2 NFE2L1 IL17RA MFSD11 NELFE DOK3 EMILIN1 PDE4D SKAP1 GPR84 CTBS IRX1 PBX2 NT5E IDS SELP FGF2 SLC38A10 PLA1A CDIPT OS9 AIF1 MRGPRE VAMP4 ZNF418 ARTN COL12A1 RNF166 FLOT1 OXR1 ZNF319 GPR34 EVI2B TRPV6 TOR1AIP1 PCDH19 CDON UBE2J1 ZBTB46 HDAC9 RGS10 NTN4 SEMA4D NUMB SARAF LARP1 LRRN2 MAEA ARHGAP18 STK10 BEST1 PLCB2 HCK HOXC9 SPRED1 CD86 GBP6 MAGEE1 TMEM175 PTPRC CCDC80 IGF1 MINK1 IRAK3 BBX HTATSF1 BTRC TMEM50A RPL39L VPS37C TEC TSPYL5 GNPTAB CXCR5 SYNGR2 KLRK1 ATF5 RHOQ TRPV4 RAB43 STN1 ENOX1 SYK THY1 MTCH1 LRIG1 TMEM100 PLEKHA2 FCER1G AP3D1 CD53 CLIP1 GPRC5A PLXND1 ACTN1 IL4R POLR3D SPRYD3 RAB11B IL2RB BOC KCNK16 TGIF1 S1PR3 IL36R MMP19 MTAP ABHD12 R3HDM2 STON1 ABCG1 IFNGR2 BACE1 CHPF TRIM65 MVP OLFM1 TNFAIP3 EPSTI1 TMUB2 CLK2 GCSAM THBD PDGFRL TPR ALG2 ORMDL3 ZPBP RAC2 TACC1 SOD3 KDELR1 ARHGEF10 PSMD1 MME F2R AUP1 REEP5 ING3 CLEC3B HTR7 ABCA2 CHMP6 GSK3A ARRB2 ERMP1 TMX3 CLDND1 CILP2 STK40 SLC15A3 IL10RA TNFRSF11B KCNA3 TYROBP UNC5CL NUMBL BCO2 CHID1 TMEM109 HTATIP2 CYBB POFUT4 PLAU RRAD CRIP1 ATP8B2 PLEKHO1 FZD1 GAS2L1 PLEKHA3 FLT3 GTPBP6 NAGPA SCX GABARAPL1 PXYLP1 SCARF2 DCN PDE10A FGD5 DMRT2 FBN1 COL10A1 COL1A2 RORA VASN ACKR3 ITM2C KLHL8 POGLUT3 IMP4 PIAS4 JUNB FBXO45 NECTIN4 ANKRD13A ZDHHC8 CPNE1 ST3GAL3 LTB TMEM160 HFE GFRA1 CALR CALCRL POLD2 RNF19B ARFGAP2 MDFIC SDCCAG8 PLVAP SLC24A3 NPC2 CNPY4 MUSK CTHRC1 CD300E BSG SLC11A1 PDGFB TGFB1 QPCT PRRC2A CD302 RRAGC COLGALT1 IGFBP4 SMYD3 RGMA COL15A1 IRF8 KIF26B IRAK1 DCTN2 DAPK3 HSP90B1 TTC7A SERPINE2 CDC37 SPSB3 PRR16 MAP2K5 IL7R PPTC7 GPS2 UNC5A TMEM50B BBS1 BMP2 GALNS MYD88 IPO11 EXTL2 PLA2G4A SLAMF9 MGAT4B KCNS1 CHRNB1 BATF ADD3 CAPNS1 SOCS3 TMX1 TSKU FICD ADCY2 UBXN11 LAYN BHLHE40 CNNM4 CENPB NAPSA ARHGEF1 GPR82 MCTP1 SP100 ACKR1 MARK1 ADGRG2 GANAB PCOLCE FOXP4 C1QA CACNA1G TBL1XR1 CTSZ BICC1 TNFSF8 ABL1 MAP3K14 MDFI PIP4P1 SSH1 WDSUB1 ST3GAL2 YIF1A EVI2A PKDREJ RAB21 IVNS1ABP CSF1R IFT74 LYL1 TMED10 TBL3 KLHL4 RGL1 AP3S2 AIP COPS7A NKD2 SMOC1 RHOBTB2 TMEM129 CPSF2 PTPRS NFAM1 TFPI UBE2N PTGER3 PDPN MAFB MFSD1 PPIC TAF1B SLC6A7 MGAT1 NACC2 SDF4 MAN2B1 TMEM106A UBE2L6 ZKSCAN5 SLC41A3 STAB1 STX2 ABI3 CSNK1G2 BPGM FRK ISLR BNC2 PTPRA S1PR1 DAGLB NOX4 ST8SIA4 GPR27 COL1A1 TGFBR2 UBE2G2 CNOT12 SLC2A10 LUM SELL VASP TIPE2 PDGFRA LRFN3 MFGE8 RBPJ CHST7 PTPN6 MEF2D UNC93B1 FCRLA ATG5 CDK20 GABPB2 TIPE3 MICAL2 CRB1 TBC1D2B SLC2A13 TMUB1 SLPI WWP1 PTPRO ZBTB22 CCL5 SCRN2 LRP10 DNTT CD4 ITGA2B ERF SCARA3 B4GALT7 KMO ZBTB9 OSM FMNL1 XIAP GLIS2 CLP1 RGS4 NAGK UST LHFPL2 RCAN1 RXRB GALNT2 CYB5R3 SEC13 RAPSN COL5A2 VTI1B LMAN2 COG2 DENND4B MYF5 ARSI DENND1C RLN3 ARFGAP1 DGCR2 QSOX2 CGGBP1 P2RY14 GABRB3 SLC39A1 RASGRP4 ZEB1 PRG4 ACTR1B ANGPTL2 CDK6 SERINC5 MBD2 TFEB SURF4 STARD3NL SELENON AHI1 ARHGEF2 FZD6 PRKACB KIF3B NCOR2 NBL1 NAAA EMP2 PPP2R5B TIMP2 MXRA8 DPY19L1 BTK CCN2 DPT SYNJ2 PIP5K1C CRLF1 RCAN2 GTPBP2 ATF6B ST6GALNAC6 RELA ADAMTSL2 FEZ2 LGALS3BP DDB1 TLR1 IRAK4 SLAMF6 ZBP1 ERCC4 GNL3L LITAF CCR1 HVCN1 OSMR WNT2B ACOX3 RP1L1 ANXA2 RSAD1 ALX3 PCOLCE2 B3GALNT1 PIK3CA COPB1 PITPNA POFUT1 VPS18 CX3CL1 C1QTNF7 MS4A7 NCF1 CXCL14 TRAF1 USP5 ALOX15 GATC GIMAP4 PYGO2 MMP13 POM121 IDH1 PI16 TMEM143 CD81 OMA1 SART1 NOSTRIN RIPK2 RFTN2 RAB35 SLC25A37 FZD8 GRN PLA2G15 CNR2 SRPX STX6 ERGIC3 FUNDC2 MCUB ZCCHC14 HOMER2 MKNK1 ADAMTS12 CYSLTR1 KLHL28 CYP2R1 ACVR1C USP50 GIGYF1 PLD1 C5AR1 FGF9 PLPP4 HTRA3 CD22 UBAC2 DNM1 WDR37 RNF215 KIF16B HSD3B7 PIGK C1RL ARHGEF3 NFYC SCARB2 LCK CRELD1 ADD1 CPXM2 LONP2 DVL1 CYFIP1 CCDC102A PROKR2 COMP TFPT NCKAP1L SEC24D SAR1A TM9SF1 CSGALNACT2 PIK3R5 FNDC1 MTHFR TMEM132C CTSF DDAH1 CDYL2 ADAMTSL5 CTSD MATN3 TAPBP LARGE1 SELENOW CYTH3 ARHGDIB NRF1 ENSA AP1S2 PSD4 FZD5 APBB1 OLFML1 GALC AMPD3 FUT8 PRR15 MSC FAIM HCLS1 GPAA1 LEPROT CCNC CPEB1 BATF3 QPCTL LCP2 FGF18 FKBP1B CD8A LOX MIER2 CLSTN2 KBTBD11 NLRX1 CLIC1 TMEM190 NF2 SHROOM3 TSHR IFNAR1 SLC39A11 RNASE4 SRGAP2 SSR2 WIPI1 HS1BP3 DNAJC14 GAS7 GRK2 ADCY7 TM9SF4 BRMS1 POFUT2 CTSS GLRB PHACTR2 GPR156 KLRG1 CHIT1 ARL11 TLN2 RUNX3 TMED9 SEC23A ULK4 IRF5 RTN4R RAB31 ADAM17 SCMH1 ABCA9 TNFRSF12A TBC1D10A MAN2B2 CTNND1 IL27RA STAT6 ADAMTS10 GLB1 PCYT1A HAVCR2 ABCD1 HSDL1 C1QTNF3 CRABP1 ARPC1B SEC31A SGSH ZC3H12D ANP32A TWIST2 GSTM4 ANXA1 KCNIP1 MRC2 FBLN2 PTDSS2 YIF1B LAPTM5 ITGA7 DYNC1LI1 PPP1R9B C1QTNF2 SLC35C1 DPP7 GALNT1 WNT2 NECAP2 NEURL3 CD276 HTR2B CAMTA2 CARM1 VAMP5 PIAS3 ZBTB3 MYO1F ITSN1 YIPF4 KANK1 WRAP73 YIPF3 CHST3 GALR2 SH3PXD2B PIK3CD CP PTGS2 CYTH4 MOB3A MRM2 PLEKHF2 TMEM127 EPDR1 FNDC3A DNAJB11 BANK1 FPGT WWTR1 CPQ MAP3K10 POU2F2 NUP98 MYOF RIGI USP4 GPR68 LOXL4 TUBGCP2 CASK P2RY10 GREM2 ZAP70 NRBP1 SLC39A13 TTC27 EFNA2 GORASP2 SNX8 PSMC3 FGF21 UNK TESK1 USPL1 ARHGAP22 SPECC1L ZBTB48 EFHD2 TMEM59 NEDD9 PTBP1 CXCL16 SUCNR1 MEOX1 FGF10 C1R CEP250 MEX3B DAZAP2 ZDHHC7 ARF6 SPI1 HEYL KLHL30 CD6 PRRX2 THAP12 SLC9A7 ABHD8 TMEM184B SNX30 PPFIA4 CTSK CD34 DIO2 OMD MOGS PRKAR2A PSTPIP1 SGCE APBA1 TAS1R1 TXLNA FRS2 LRCH3 CYP7B1 TTF1 TREX1 SLC39A3 USP12 SMAD3 CRLF2 CALU AKNA KIF13A CD226 PODN EIPR1 IFNG SLC35E1 CST3 PDE7B ARFIP1 GATM CEP97 PTPRU LXN ACAP3 NHLH1 PARP11 LY9 ANXA8 IFNGR1 CXCR6 BRMS1L KDM4A ELF4 LAMP1 CNDP2 CNOT8 SLFN5 NOVA1 PCCB ATP10A FKBP1A WDR13 LY6S ACAD9 PYCR1 CAMK1 AGGF1 SPACA1 LARP6 CAMK2N1 FCRL1 SVEP1 TLR5 OLFML3 SLC13A3 IL21R OOSP1 SMC1A SLC35A2 ARL2 PARVA SMURF1 METTL3 SHC2 MCOLN2 MC5R IGFBP7 DSE GLIS3 CEBPA ADAM22 RNF25 SLC39A7 RUNX1 PLCB1 SPN SEC23IP SLC25A24 GLG1 CHST14 MFAP4 ST6GALNAC4 ACTR3 PTPN11 DTNBP1 SCN5A CCR5 BNIP2 LGALS9 POSTN CHRDL1 GGCX STAC CDH11 ABCD2 SUMF1 DNMBP GNG11 NSF GPER1 TFPI2 SH3TC1 SAMD4A FGF16 YIPF1 TMEM237 RUFY1 HIVEP2 CD69 SLC12A9 TMEM174 ANG TMEM119 FBXO25 TMED4 HACD3 CREM CPXM1 TBC1D20 KIFC3 ERAP1 TREM2 STAT4 GRK6 PPP2R1A KIRREL1 DLG4 RPS6KA4 CDC42EP5 TPBG ADGRE1 SRPX2 CORO1A TMEFF2 SNAI1 RGS18 HSD11B1 LDLRAP1 ROR2 SELE CDH6 KLF2 CCN5 PLCE1 NSMAF AFF3 LIMK1 MMP3 OLFML2B CD3D FNDC4 NFIX TYK2 NGLY1 TPH1 DKK3 CKAP4 CCL2 NAGLU RAB32 ACTR1A NR3C1 CASP3 BRAP STK32C PRKAG1 CLCF1 RNASE6 PLOD1 IL2RG ITGAM MAP4K1 CD83 PTPA ARF4 MMP2 CRLF3 KANK2 FGR TLN1 MATN4 BAG3 ARL6IP5 CDC42BPA ADGRA1 IGFBP6 ZNFX1 TUSC1 ECM1 TRHDE OSTF1 ICMT ANGPT4 TNN SMOC2

Column: NIHMS1510876-supplement-2.xlsx-Down_in_Cdh1_ko_v_other_Pik3Ca-Down_in_Cd1-_-_Pik3Ca_tumors_compared_to_Pik3Ca_tumors_with_intact_Cdh1
Caption: blocks on the right-hand side of Figure S3A, expanded in Figure S3B; see also **Table S1**
Genes (546): AQP11 PDLIM4 TAF1D ITGA6 CIDEA SRRM1 UTRN CHKA DEGS2 HRG DIABLO KCNN2 CSPP1 CRYGN DNAJC7 CHUK SPAM1 KLK5 CSTF3 RPRM BCAS1 HACD1 PBX1 EXOC1 KRT1 KRTAP17-1 TIMM44 CRP APC DENND1B THOC2 MSI1 OTOP3 MRPS22 HLF BDH1 TRIM24 TMPRSS4 L2HGDH CLOCK PNOC ALOXE3 SLC71A1 ALKBH7 RGS9 NPB OTC DAP3 NOTCH3 COL20A1 SPRR4 ERC2 SEMA4G TANGO6 HAP1 RNF128 ADAMDEC1 LAMA5 RNASE1 SMCP CLPP TMEM116 F13B CALML3 RPAP1 ELP6 FSD1L ACSBG1 MYL6B DPF1 CDK3 MAP3K7 EEF1G HDDC2 GUCA1B RTBDN TRMT13 CCIN FHOD1 HSF2BP ENY2 SFTPC ADAT2 CNNM1 KRT15 MKLN1 H4C9 THRAP3 WNT6 RNF111 MPP7 NKAIN4 EPHA5 MYO5C NDUFB2 NDUFA12 CUX2 POLB APOOL HRNR PEX5L S100A3 PPARGC1B PDE6B GCKR HPX PFKFB2 AMPH FBXO32 TUBA8 IFITM5 NRGN PLAAT5 RNF207 RC3H2 GRIFIN KRT27 PPL H1-8 KYAT1 RBM25 BAG2 RNF43 IL25 MCEE CLDN1 FABP1 PDK1 PCBD1 ARHGAP12 GRPEL1 RBP3 VTI1A PEMT PNN RPL27A MAP3K9 DLK1 NKPD1 GIP ECHDC3 TEAD2 DHRS2 NRIP1 YOD1 TRIM29 TNFRSF19 CBR1 DUSP4 POLR1A SLC26A4 ENTPD3 ESRRA EIF2S2 RRN3 LGALS12 GJB6 FRYL CCAR1 DTWD1 COX6B1 ERRFI1 NDRG2 FTCD UPP2 SLC51A H1-6 SERAC1 CTRC DRD4 TLR9 ELAVL4 ORC2 SLC7A3 RLBP1 GALK1 KDM8 ECHDC2 TRIM10 WNT3 CEP57 POU5F2 GSTA4 METRN TFDP2 KLHDC2 LUC7L PIP5K1B POLR2G JAGN1 ATP5MK RNF186 MRPL53 H4C8 ATCAY SLCO4A1 IRF2 MYCBP ELOVL3 CNOT4 GARNL3 F2 CTNNA1 GC CPLX1 LPP IRX4 MIX23 ACAD8 RUNDC3A NEFM HYI MRPL54 EFNA3 KDM3A LARP4 RSPH4A BRD8 SLC19A2 ERBIN APOF SLC22A23 HAND1 PPP1R14D GPD2 TST CAMP UBE2E2 KNDC1 SLC4A9 MOB1B DIP2B MYLK GLO1 DCLK2 MTPAP DCPS RASSF6 FHL3 ATP5IF1 CREBZF RPL23 ACOT13 USP32 PSRC1 COX7B UQCRQ ABHD11 ZBTB40 PSORS1C2 PCGF6 RSPH14 DUS1L EPN2 GAD2 CGN GLA LRRTM3 PLG LRRC4C PEX1 TOP1 SLC24A5 APOC2 PANK4 FREM2 ESRRG ADCY6 TOP1MT CDC14A YLPM1 PHYHIP DSC1 RTN1 PTGDS NKAIN3 CCNT2 EXOSC7 SYT16 SULT1E1 TRIT1 SCNN1G NPFF EXTL1 DBT SCT AFDN RBM26 HSD17B2 COX8A PSD2 DDT ANKS1A MASP2 TM4SF20 MFSD2A DAPL1 SAP130 KCNA7 VGLL2 SCAF4 CLIC3 SHD COX17 APPL2 MICAL2 FGB GPX6 MAPK13 PAFAH2 HOPX NCK2 FSCN3 TIAL1 ERMAP RAD9B TATDN1 SAMD10 MUC2 SLC6A1 PDE9A PGK2 PPIP5K1 UPF3B FOLR1 SLC4A1 TNIK FGA AHCY DBI SLC23A3 SENP6 KRT31 SF3B3 BIRC6 TNS1 ANKRD24 CLCN2 PUF60 MRPL10 BEX3 TMEM54 SOWAHA ESRP2 NKX2-1 PRPF39 TNNI3 PER2 ATP5F1D MAP3K1 COQ4 RHOT2 GFOD1 CTNNB1 ALAS2 PHLDA2 QRSL1 CST8 ZCCHC12 LEAP2 IGF2 MYOZ2 SLC47A1 PKLR CDH3 CNN1 TXNRD3 FAN1 EGFL6 MPP3 KRTAP5-2 MYH11 TXN2 H2AC25 SLC34A3 MICALL1 THEM5 PSTK KRT10 XRCC3 PPM1B PPARA LCAT IGLL1 AAK1 ELOVL4 SBNO1 COX7A2 SERPINB11 ATAD5 SPP2 KRT71 ALDOB ADAMTS18 SNAPC4 ODAM PPP6R3 ULK3 BRAF CRYM KRT32 WNK4 UNC45A GPKOW HADHA VARS2 ELANE CSAD SLC23A1 DKKL1 KIFC2 ZNF280D ABCC2 REEP6 KRT28 CECR2 IGSF9 CCDC13 SLC38A5 HDAC6 NADSYN1 RHBG PEX13 CPS1 EIF4EBP3 ALDH3B2 HGH1 SCGB1A1 SNAP25 ERCC5 NRK NR1I2 SCGB3A1 NOS1AP H2AZ1 DECR2 GSS CLDN12 HDGFL2 RAB12 SURF2 DNASE1L2 MRPS35 CASKIN1 HDAC4 NDUFB9 PHF21A SLC5A3 STYK1 DACH2 CDH24 ATP2C2 SETD4 FAM3B ANXA9 NET1 FETUB NUP155 SSB CHCHD3 DAAM1 SERPINF2 GPT RAB14 BRWD1 PTBP2 PKP4 PHB1 BCAN PADI3 MED13 HDHD3 COX6B2 ABCG5 CTDSPL MYL10 GRTP1 EVPL ADD2 ITIH3 FEM1B TPM2 SLC34A1 GDF2 CHD8 RBP2 SLC25A27 MSH2 DCXR PPFIBP2 MRPL12 ACER1 SPINK4 CLDN18 PPAT IQCB1 MAGI1 CENPV ECHS1 CDC26 BCORL1 GTF2H5 GOLT1A BAZ2B EDAR TRMU PPAN TRIP12 SHBG ERMN APOC4 RPS6KL1 AGAP1 TUBE1 TBC1D23 CAMSAP2 RPS19BP1 ITGA9 UPB1 MEST PACSIN3 TACO1 CDH1 MTHFSD DUSP16 TPT1 MPI CLASRP SMPD4 MAPT MYH3 KIAA1217 ETNK2 FLG LONP1 CAPRIN2 CSF3 FLVCR2 AWAT2 ATP7B ZMYND10 TMEM101 SCNN1B PSAT1 MBTD1 SERPINA7
